Paper: PMC12102938
Source: Rummagene, which extracts columns of genes from supplementary tables. Genes are given as human symbols even where the study used another organism, and not in the table's order.

Column: 40001_2025_2639_MOESM1_ESM.docx-1-Gene
Genes (21): IDH2, GNB1, ASXL2, ASXL1, BCORL1, CBL, TET2, PPM1D, BCOR, NF1, TP53, JAK2, U2AF1, GNAS, DNMT3A, ETV6, PRPF40B, SRSF2, CUX1, PRPF8, SF3B1
